Paper: PMC10707067
Source: Rummagene, which extracts columns of genes from supplementary tables. Genes are given as human symbols even where the study used another organism, and not in the table's order.

Column: ijms-24-16991.nxml--mRNA
Caption: internal reference gene. The primer sequence details can be found in Table 3 and **Table 4**  mRNA primers used in qRT-PCRADARB1FGFR4PFKFB3HEYLMEF2CIGFBP3RPL14RPS3AGAPDH
Genes (9): IGFBP3 PFKFB3 FGFR4 RPL14 MEF2C HEYL ADARB1 GAPDH RPS3A
